Gene lists read by software from the paper's tables and supplementary files (Rummagene). Names were converted to human gene symbols, whatever the organism studied; row order is not kept.

Genes (22): PYCARD, THEMIS2, HLA-F, TYROBP, SLC15A3, PLIN3, BID, LAT2, CD14, CFP, CEBPD, FCGRT, PTAFR, TIPE2, FCN1, HLA-C, HCK, FGR, HLA-E, HLA-B, HK3, S100A9
Column: 13024_2024_738_MOESM1_ESM.xlsx-Fig_8-Fig_8B

Genes (18): PF4, CLEC1B, EGF, PROS1, SELP, TREML1, CLDN5, RAB27B, PTGS1, P2RY12, PPBP, ITGA2B, SYTL4, LY6G6F, GP9, ESAM, JAM3, MMRN1
Column: 13024_2024_738_MOESM1_ESM.xlsx-Fig_8-Unnamed_18

Paper: PMC11167795
